Paper: PMC3888587
Source: Rummagene, which extracts columns of genes from supplementary tables. Genes are given as human symbols even where the study used another organism, and not in the table's order.

Column: thoraxjnl-2012-202878.pdf-3-Unnamed_0
Genes (49): EYA2 KLF15 CH25H RHNO1 ATP10B FKBP5 HIF3A SERPINB13 GNA15 PDE4DIP ABCC1 SLC39A8 TMPRSS11A PDK4 PPM1K BID BNC1 TSPAN17 ART3 KLF9 GABRP SPINK5 SMAGP JADE1 EXOSC7 TMPRSS4 CSTA BICD2 TRIM16 SRPX2 RHOBTB3 FANCD2 BNIPL SCO1 PRPH KCNAB1 TENM2 PTAFR KLK10 CAPNS2 TYMS GPR87 TENM4 TMX4 ITPA RAB38 KRT4 CRABP2 TMPRSS11D

Column: thoraxjnl-2012-202878-s1.pdf-0-Gene_Symbol_t-value
Caption: Web supplement
Genes (29): NHSL1 FANCD2 NIPAL1 KRT4 KLK10 TENM2 ELF4 UGT1A9 BNIPL GGH RCOR1 ABCA12 TMEM40 SYK RHNO1 MREG DUOXA1 SMAGP RTKN2 GRHL1 GRHL3 TMPRSS11A CSTA TENM4 TYMS SLK UBXN8 CRABP2 GJB3

Column: thoraxjnl-2012-202878-s1.pdf-1-Gene_Symbol_t-value
Caption: Web supplement
Genes (27): NIP7 KRT4 BMP3 KLK10 TMEM40 S100A8 DUOXA1 ATP10B COA6 NIPAL1 GNA15 NHSL1 IPPK GRHL3 INPP1 CRABP2 MRPS23 TMPRSS11A ABCA12 TYMS CSTA MREG RCOR1 POLQ RAB38 FANCD2 FHDC1

Column: thoraxjnl-2012-202878-s1.pdf-3-CLDN1
Caption: Web supplement
Genes (18): CLDN19 CLDN16 CLDN2 CLDN7 CLDN18 CLDN17 CLDN14 CLDN20 CLDN9 CLDN8 CLDN12 CLDN3 CLDN6 CLDN4 CLDN11 CLDN10 CLDN15 CLDN5

Column: thoraxjnl-2012-202878-s1.pdf-3-F11R
Caption: Web supplement
Genes (18): CGN MAGI2 CTNND1 CTNNBL1 JAM2 CTNNA1 CDH2 CDH3 SYMPK MAGI1 TJP2 TJP1 CTNNAL1 MPP7 JAM3 CTNNB1 TJP3 CDH1

Column: thoraxjnl-2012-202878-s1.pdf-3-TUBA1A
Caption: Web supplement
Genes (17): ACTN1 TUBA1C TUBB SYMPK TUBA3C MYH14 ACTN2 TUBB2B MAGI2 TUBB3 AKT2 MYL7 MYH11 GJA1 MYH10 TUBA1A GJD2

Column: thoraxjnl-2012-202878-s1.pdf-3-MYH3
Caption: Web supplement
Genes (19): MYLK MYH9 MYL9 ACTN3 FLNC MYH8 CTNNA3 MYL7 MYL2 MYH1 MYH15 FLNA PALS1 CLDN23 CGN TJAP1 MYH6 ACTN1 ACTN2

Column: thoraxjnl-2012-202878-s1.pdf-3-VCL
Caption: Web supplement
Genes (11): DSC2 DSC3 MYLK2 CAV1 DSG1 DSG2 CAV3 CAV2 DSG3 DSG4 DSC1

Column: thoraxjnl-2012-202878-s1.pdf-5-WHSC1
Caption: Web supplement
Genes (28): LONRF3 FXYD1 TENM2 ITGB6 RASGRP1 TCEAL2 RHOBTB3 HSPA12A ACOX2 NOVA1 CSTA JCAD IGFBP5 RAI2 LIFR GPX3 PPM1K ANO5 EFHD1 SLC29A1 PDE4DIP BNC1 PDK4 GPR87 JADE1 FER1L6 CNTN4 RAB38
